Paper: PMC12698758
Gene lists read by software from the paper's tables and supplementary files (Rummagene). Names were converted to human gene symbols, whatever the organism studied; row order is not kept.

Column: 13402_2025_1121_MOESM4_ESM.xlsx-Sheet1-Supplementary_Table_1_Primer_sequences_used_for_the_qPCR_analysis
Genes (7): TLE2, HAL, CREG1, ZNF814, ZNF813, ANXA10, DYNLT3

Column: 13402_2025_1121_MOESM6_ESM.xlsx-Sheet1-Supplementary_Table_3_WGCNA_identified_ferroptosis-related_gene_markers_in_lung_cancer
Genes (276): MFSD12, KCNK1, TPD52L2, PPIF, ADH7, ZNF274, RARA, SFXN1, DENND2A, GCLC, DIAPH2, ALDH1A1, CHST2, ABCB8, AHCYL2, UGT1A1, ERBB3, ABCC1, MAPRE3, RAB3B, CLIP4, VDAC2, SLCO3A1, ELMO3, SPRY1, TIA1, ABCB6, EIF5A2, SPP1, ATP2B1, CNN3, SRP72, TLE2, OLFM1, KEAP1, MYC, DYNLT3, CABYR, MAP1B, CDKN2B, GPX2, LY6E, AKR1C3, USP48, AKR1C2, GSN, JAKMIP2, ITPKB, LRRC8D, PIK3R3, RBM19, SEMA4C, GSTM1, AKR1C4, STARD7, RAB6B, TMEM38B, ACAA2, COLGALT2, SZRD1, GRAMD2B, MYH11, SLC48A1, PNISR, ABHD3, GSTM4, WNT5A, CORO1C, DNAJB4, UGT1A3, HHEX, CBR1, SLC12A8, GLA, DYRK2, PTS, ERBB2, DUSP14, GSR, YPEL1, B4GALT4, PAK5, CNTNAP2, LRP8, NXPE3, AKAP17A, TXN, COL9A2, ADAM23, TDP2, SHANK2, RIT1, GCLM, ZNF432, MEGF9, GMDS, CYP4F3, RCN1, VEGFA, ANXA10, UCHL1, SREBF1, RSU1, DFFB, ZNF468, TSC2, VAV3, NDRG4, KHDRBS1, ATP9A, PSMD11, SNX7, SH3BP2, SLC7A5, FETUB, CYB5R2, PIR, CCNG2, SLC7A11, PTDSS1, PGD, B4GALT5, NAMPT, LSG1, PCGF1, BLVRB, PRPSAP2, SRPK3, ERMP1, HPSE, CBR3, MAFG, SPATA6, GSTM3, MFHAS1, GSTM2, ALDH3A2, ZNF813, UGDH, ALDH3A1, GSTO1, G6PD, HDAC9, HK1, HTATIP2, MED14, IKBKG, RNF19A, XPA, EPHX1, ADGRG6, MRPL34, VCP, SLC75A1, KANSL1L, RORA, GSTP1, GLI2, TMEM255A, IFT27, DCBLD2, TMEM63A, ASF1A, SCD, IDH3A, SMURF1, HAL, COL21A1, TALDO1, SLC3A2, OPN3, FRMD4A, MAP3K13, ABLIM1, CHST7, ZNF814, ADD2, IQCE, ZNF224, GSTA1, ATP1B1, TFRC, NR0B1, ZNF706, DMD, STK39, MMACHC, DNAJA2, LRP12, ENDOG, MB, DAP, ALPK3, CHODL, CYP26A1, DIRAS2, C1orf56, BAG2, KMT5B, SLC35D1, TRA2B, WHRN, MED13L, PTPRD, BTBD3, CLTA, TSKU, CREG1, TRMO, FRYL, ME1, SOX2, TRIM16, GSTA4, IMPA2, TTBK2, C21orf91, DLEC1, MARCKSL1, AKR1B1, CYP4F2, MBNL2, NQO1, MERTK, TRABD, FBN2, PRDX1, PRKX, SCN9A, ETFB, TM4SF1, OSGIN1, ACSF2, DMRT1, BDNF, TSPAN7, CYP4F11, LTBP3, PDE10A, ISCA1, SEZ6L2, RALB, CRMP1, CLDN8, ADCY10, NR2F2, ADAM17, PGAP4, DIPK1A, EGF, TMEM51, SLC9D1, TXNRD1, SQSTM1, TKT, ADCY3, ZBTB38, RASSF9, JADE2, AKR1C1, AKR1B10, CDV3, NMRK1, PLAAT2, CMPK1, TP53I11, SMARCA2, DEPTOR, CDK5RAP2, TTLL7, MED6, ARTN, PLPPR1, CALB2, DGKG, ZNF268
